Paper: PMC10243077
Gene lists read by software from the paper's tables and supplementary files (Rummagene). Names were converted to human gene symbols, whatever the organism studied; row order is not kept.

Column: 12883_2023_Article_3253.nxml--Proteins_Significantly_Correlated_to_Discharge_MoCA_Scores
Caption: Of the n = 5**2**  Top 6 most significant intracranial and systemic proteins related to discharge MoCA by n = 23 subjects. Proteins were ranked by smallest p-values and largest R2 values; all correlations were positiveProteinsIntracranial SamplesSERPINA7DNERAPOMIGFBP3s-DPP4MEGF9Systemic SamplesSCFFAPTGFBI
Genes (8): DNER KITLG MEGF9 APOM TGFBI FAP SERPINA7 IGFBP3
